Source: Rummagene, which extracts columns of genes from supplementary tables. Genes are given as human symbols even where the study used another organism, and not in the table's order.

Genes (33): CCR7 CCR8 CD2 CD3E CD68 CD79A CD8A CD8B CTLA4 GZMB HLA-DPA1 HLA-DQB1 HLA-DRA IL10 IL13 IL17A IL21 IRF5 KIR2DL3 KIR2DL4 KIR2DS4 KIR3DL1 KIR3DL2 KIR3DL3 LAG3 MS4A4A STAT1 STAT4 STAT5A STAT5B STAT6 STIM1 VSIG4
Column: ijbsv16p2464.nxml--Description
Caption: Therefore, we extended this analysis to other normal tissues (Table **3**)  The correlation analysis between ACE2 and gene markers of immune cells in normal tissues through GEPIACorCD8+ T cellCD8BT cell (general)CD3ECD2B cellCD79AMonocyteCD115 (CSF1R)TAMCD68IL10M1 MacrophageIRF5COX2 (PTGS2)M2 MacrophageVSIG4MS4A4ANeutrophilCD11b (ITGAM)CCR7Natural killer cellKIR2DL3KIR2DL4KIR3DL1KIR3DL2KIR3DL3KIR2DS4Dendritic cellHLA-DQB1HLA-DRAHLA-DPA1BDCA-1 (CD1C)BDCA-4 (NRP1)CD11c (ITGAX)Th1STAT4STAT1IFN-g (IFNG)TNF-a (TNF)Th2STAT6STAT5AIL13TfhIL21Th17IL17ATregCCR8STAT5BTGFb (TGFB1)T cell exhaustionCTLA4LAG3TIM-3 (HAVCR2)GZMB

Paper: PMC7378636
